Source: Rummagene, which extracts columns of genes from supplementary tables. Genes are given as human symbols even where the study used another organism, and not in the table's order.

Genes (35): ABAT, ACTB, ALDOC, ANXA5, APLP1, APOE, ATP1A2, ATP1B2, CARTPT, CD81, CNP, CPE, CST3, CTSD, DST, DYNC1H1, FTH1, GABRA1, GNAI2, GPR37L1, JOSD2, LDHA, MOBP, MT-ND4, NDUFS7, NEFH, PINK1, PLPP3, POLR3H, PRDX6, PTGDS, S100B, SLC17A6, TOMM40, VAMP1
Column: NIHMS1771089-supplement-8.xlsx-Depleted_MF-Genes
Caption: or enriched (61) in IP compared with Input samples only in Cre+ mice (see **Data S7**)

Genes (28): ALDH1A1, ATP5IF1, ATP5MG, CADPS2, CELF4, CYP26B1, DDC, DDHD1, DNAJA1, ELAVL4, LARS2, MT3, NDUFS5, PBX1, PPIA, RAB3C, RET, SCG2, SLC6A3, SNCA, SOD1, SUB1, SYT1, TARDBP, TCF12, TMSB10, UBE2B, UCHL1
Column: NIHMS1771089-supplement-8.xlsx-Enriched_MF-Genes
Caption: or enriched (61) in IP compared with Input samples only in Cre+ mice (see **Data S7**)

Paper: PMC8844886
